Source: Rummagene, which extracts columns of genes from supplementary tables. Genes are given as human symbols even where the study used another organism, and not in the table's order.

Genes (10): MDFIC, MAP3K13, MAST4, MCTP1, MAP7D2, MBD5, MCPH1, MCU, MARCHF7, MCM9
Column: ab-22-0432-Supplementary-Table-11.pdf-135-MAP3K13
Caption: selective regions identified for SG2 (Fst>0.13, θπ<0.57), ZK (Fst>0.17, θπ<0.49), and OL (Fst>0.19, θπ<0.48) (**Supplementary Table S11**)

Genes (13): NR5A2, OBI1, OPA1, NRP1, NTN1, NRG4, OLIG1, NXPH1, NSG2, NSUN6, NPR3, NUDT11, NTM
Column: ab-22-0432-Supplementary-Table-11.pdf-136-NPR3
Caption: selective regions identified for SG2 (Fst>0.13, θπ<0.57), ZK (Fst>0.17, θπ<0.49), and OL (Fst>0.19, θπ<0.48) (**Supplementary Table S11**)

Genes (11): MECOM, MERTK, MFNG, METTL16, MEIS2, MDN1, MED27, ME1, MDGA2, MEDAG, MEX3B
Column: ab-22-0432-Supplementary-Table-11.pdf-136-MDFIC
Caption: selective regions identified for SG2 (Fst>0.13, θπ<0.57), ZK (Fst>0.17, θπ<0.49), and OL (Fst>0.19, θπ<0.48) (**Supplementary Table S11**)

Genes (8): OTUD7A, OSBPL11, OSBPL3, OSBPL8, PARD3, PAPPA, PARL, OPA1
Column: ab-22-0432-Supplementary-Table-11.pdf-137-OPA1
Caption: selective regions identified for SG2 (Fst>0.13, θπ<0.57), ZK (Fst>0.17, θπ<0.49), and OL (Fst>0.19, θπ<0.48) (**Supplementary Table S11**)

Genes (7): MIGA2, MICAL3, MICALL1, MFNG, MMP20, MGAT4C, MITF
Column: ab-22-0432-Supplementary-Table-11.pdf-137-MFNG
Caption: selective regions identified for SG2 (Fst>0.13, θπ<0.57), ZK (Fst>0.17, θπ<0.49), and OL (Fst>0.19, θπ<0.48) (**Supplementary Table S11**)

Genes (10): PCDH15, PDE1C, PCSK5, PCYT1B, PCSK6, PARN, PBX3, PCDH17, PCBP3, PARP4
Column: ab-22-0432-Supplementary-Table-11.pdf-138-PARN
Caption: selective regions identified for SG2 (Fst>0.13, θπ<0.57), ZK (Fst>0.17, θπ<0.49), and OL (Fst>0.19, θπ<0.48) (**Supplementary Table S11**)

Genes (7): MVK, MOB3B, NAALADL2, MOB1B, NBEA, MYO1D, MXRA7
Column: ab-22-0432-Supplementary-Table-11.pdf-138-MMS19
Caption: selective regions identified for SG2 (Fst>0.13, θπ<0.57), ZK (Fst>0.17, θπ<0.49), and OL (Fst>0.19, θπ<0.48) (**Supplementary Table S11**)

Genes (9): NBEAL1, NEK11, NEBL, NDUFAF2, NDFIP2, NCALD, NEDD4L, NEDD4, NCKAP5
Column: ab-22-0432-Supplementary-Table-11.pdf-139-NBEAL1
Caption: selective regions identified for SG2 (Fst>0.13, θπ<0.57), ZK (Fst>0.17, θπ<0.49), and OL (Fst>0.19, θπ<0.48) (**Supplementary Table S11**)

Genes (13): PHLDA1, PI15, PIP4K2A, PHTF1, PDLIM5, PHACTR1, PHKA1, PEAK1, PDE7B, CIMAP3, PIBF1, PEPD, PGPEP1L
Column: ab-22-0432-Supplementary-Table-11.pdf-140-PDE7B
Caption: selective regions identified for SG2 (Fst>0.13, θπ<0.57), ZK (Fst>0.17, θπ<0.49), and OL (Fst>0.19, θπ<0.48) (**Supplementary Table S11**)

Genes (10): NFATC1, NOS1, NELL1, NONO, NID1, NHS, NKAIN2, NLGN1, NNT, NEK7
Column: ab-22-0432-Supplementary-Table-11.pdf-140-NEK11_NUDT1
Caption: selective regions identified for SG2 (Fst>0.13, θπ<0.57), ZK (Fst>0.17, θπ<0.49), and OL (Fst>0.19, θπ<0.48) (**Supplementary Table S11**)

Genes (11): PLSCR1, POLA1, PLXDC2, PIP4K2A, PODXL, PLEKHM3, PLAG1, PKHD1L1, PLCB4, POLN, PMEPA1
Column: ab-22-0432-Supplementary-Table-11.pdf-141-PIP4K2A
Caption: selective regions identified for SG2 (Fst>0.13, θπ<0.57), ZK (Fst>0.17, θπ<0.49), and OL (Fst>0.19, θπ<0.48) (**Supplementary Table S11**)

Genes (9): NSD2, NPAS3, NRXN3, NRXN1, NOX5, NPHP3, NRF1, NTM, NPPC
Column: ab-22-0432-Supplementary-Table-11.pdf-141-NOS1
Caption: selective regions identified for SG2 (Fst>0.13, θπ<0.57), ZK (Fst>0.17, θπ<0.49), and OL (Fst>0.19, θπ<0.48) (**Supplementary Table S11**)

Genes (8): PPP2R5A, POM121L2, POLN, PPP2R2B, POU3F1, POT1, PPP1R17, PPP1R12A
Column: ab-22-0432-Supplementary-Table-11.pdf-142-POLN
Caption: selective regions identified for SG2 (Fst>0.13, θπ<0.57), ZK (Fst>0.17, θπ<0.49), and OL (Fst>0.19, θπ<0.48) (**Supplementary Table S11**)

Genes (9): NTN1, ODAM, OSBPL9, NYAP2, OSER1, NUDT16, ODAD2, OLA1, NUCKS1
Column: ab-22-0432-Supplementary-Table-11.pdf-142-NTM
Caption: selective regions identified for SG2 (Fst>0.13, θπ<0.57), ZK (Fst>0.17, θπ<0.49), and OL (Fst>0.19, θπ<0.48) (**Supplementary Table S11**)

Genes (11): PAN3, PARD3, OXR1, PCDH9, OXCT1, PAX7, PAK1, PATJ, PAQR3, PCBD2, OXSR1
Column: ab-22-0432-Supplementary-Table-11.pdf-143-OXCT1
Caption: selective regions identified for SG2 (Fst>0.13, θπ<0.57), ZK (Fst>0.17, θπ<0.49), and OL (Fst>0.19, θπ<0.48) (**Supplementary Table S11**)

Genes (7): PRSS16, PRRT4, PRRG4, PSD3, PRR5, PRTFDC1, PSMB7
Column: ab-22-0432-Supplementary-Table-11.pdf-144-PRR5
Caption: selective regions identified for SG2 (Fst>0.13, θπ<0.57), ZK (Fst>0.17, θπ<0.49), and OL (Fst>0.19, θπ<0.48) (**Supplementary Table S11**)

Genes (10): PDE1C, PDE4B, PDE7B, PDGFD, PDE3A, PDE8A, PDCD4, PCP4L1, PDGFC, PCDH9
Column: ab-22-0432-Supplementary-Table-11.pdf-144-PCDH9
Caption: selective regions identified for SG2 (Fst>0.13, θπ<0.57), ZK (Fst>0.17, θπ<0.49), and OL (Fst>0.19, θπ<0.48) (**Supplementary Table S11**)

Genes (8): PTPN11, PTPRT, PTPRN2, PTPN21, PTPN5, PTCHD1, PSME4, PSPC1
Column: ab-22-0432-Supplementary-Table-11.pdf-145-PSMB7
Caption: selective regions identified for SG2 (Fst>0.13, θπ<0.57), ZK (Fst>0.17, θπ<0.49), and OL (Fst>0.19, θπ<0.48) (**Supplementary Table S11**)

Genes (9): PDK3, PEX5L, PFN2, PDSS2, PDZRN4, PHF20L1, PDZD2, PGM5, PHACTR2
Column: ab-22-0432-Supplementary-Table-11.pdf-145-PDGFD
Caption: selective regions identified for SG2 (Fst>0.13, θπ<0.57), ZK (Fst>0.17, θπ<0.49), and OL (Fst>0.19, θπ<0.48) (**Supplementary Table S11**)

Genes (5): QDPR, RALGAPA1, RANBP17, RAD50, QSER1
Column: ab-22-0432-Supplementary-Table-11.pdf-146-PWP2_TRAPPC10
Caption: selective regions identified for SG2 (Fst>0.13, θπ<0.57), ZK (Fst>0.17, θπ<0.49), and OL (Fst>0.19, θπ<0.48) (**Supplementary Table S11**)

Genes (9): PIP5K1B, PICK1, PKN2, PIK3C3, PJA1, PI4KA, PIR, PID1, PKP2
Column: ab-22-0432-Supplementary-Table-11.pdf-146-PHTF1_RSBN1
Caption: selective regions identified for SG2 (Fst>0.13, θπ<0.57), ZK (Fst>0.17, θπ<0.49), and OL (Fst>0.19, θπ<0.48) (**Supplementary Table S11**)

Genes (8): RCAN1, RC3H1, RAP1GAP2, RAPGEF2, RBBP8NL, RCBTB1, RANBP17, RERGL
Column: ab-22-0432-Supplementary-Table-11.pdf-147-RANBP17
Caption: selective regions identified for SG2 (Fst>0.13, θπ<0.57), ZK (Fst>0.17, θπ<0.49), and OL (Fst>0.19, θπ<0.48) (**Supplementary Table S11**)

Genes (8): PLD5, PLEC, PLCB1, PLAAT3, PLEKHH2, PLAAT5, PLEKHM3, PLEKHA4
Column: ab-22-0432-Supplementary-Table-11.pdf-147-PLA2G2C_UBX
Caption: selective regions identified for SG2 (Fst>0.13, θπ<0.57), ZK (Fst>0.17, θπ<0.49), and OL (Fst>0.19, θπ<0.48) (**Supplementary Table S11**)

Genes (11): RNF17, RIC8B, RIMS1, RFTN2, RMND5A, RFFL, RHCG, RNF180, RGS6, RICTOR, RHBDL3
Column: ab-22-0432-Supplementary-Table-11.pdf-148-RFFL
Caption: selective regions identified for SG2 (Fst>0.13, θπ<0.57), ZK (Fst>0.17, θπ<0.49), and OL (Fst>0.19, θπ<0.48) (**Supplementary Table S11**)

Genes (10): PPFIBP2, PPM1E, POU2F2, PPP1R21, POLR3E, PPP2R3A, PNMA8A, PLEKHM3, PPA2, POU2F1
Column: ab-22-0432-Supplementary-Table-11.pdf-148-PLEKHM3
Caption: selective regions identified for SG2 (Fst>0.13, θπ<0.57), ZK (Fst>0.17, θπ<0.49), and OL (Fst>0.19, θπ<0.48) (**Supplementary Table S11**)

Genes (7): RTL1, RNF180, ROBO1, RPIA, RNMT, RPL14, RXFP1
Column: ab-22-0432-Supplementary-Table-11.pdf-149-RNF180
Caption: selective regions identified for SG2 (Fst>0.13, θπ<0.57), ZK (Fst>0.17, θπ<0.49), and OL (Fst>0.19, θπ<0.48) (**Supplementary Table S11**)

Genes (7): PPP4R3A, PRKDC, PROX2, PRPF19, PRKD1, PRKN, PRKG2
Column: ab-22-0432-Supplementary-Table-11.pdf-149-PPP4R3A
Caption: selective regions identified for SG2 (Fst>0.13, θπ<0.57), ZK (Fst>0.17, θπ<0.49), and OL (Fst>0.19, θπ<0.48) (**Supplementary Table S11**)

Genes (13): RYR1, S1PR1, SEC63, SEMA4B, SERPINA12, SAMD11, SCAPER, SCOC, SELENOF, SCUBE1, SCUBE2, RXFP2, SDR16C5
Column: ab-22-0432-Supplementary-Table-11.pdf-150-RXFP1
Caption: selective regions identified for SG2 (Fst>0.13, θπ<0.57), ZK (Fst>0.17, θπ<0.49), and OL (Fst>0.19, θπ<0.48) (**Supplementary Table S11**)

Genes (7): PRTFDC1, PTPRE, PTBP2, PRSS36, PTK2, PRSS38, PTPRD
Column: ab-22-0432-Supplementary-Table-11.pdf-150-PRPF19_TMEM
Caption: selective regions identified for SG2 (Fst>0.13, θπ<0.57), ZK (Fst>0.17, θπ<0.49), and OL (Fst>0.19, θπ<0.48) (**Supplementary Table S11**)

Genes (13): SH3YL1, SFRP1, SFMBT1, SGCD, SFT2D2, SH3TC1, SHTN1, SLC13A1, SHLD1, SLC13A5, SLC25A19, SHQ1, SEZ6
Column: ab-22-0432-Supplementary-Table-11.pdf-151-SEZ6
Caption: selective regions identified for SG2 (Fst>0.13, θπ<0.57), ZK (Fst>0.17, θπ<0.49), and OL (Fst>0.19, θπ<0.48) (**Supplementary Table S11**)

Genes (9): RAB35, RABL2B, QKI, RAB31, PTPRG, RABGAP1L, RAB7A, PWWP3B, PTPRO
Column: ab-22-0432-Supplementary-Table-11.pdf-151-PTPRG
Caption: selective regions identified for SG2 (Fst>0.13, θπ<0.57), ZK (Fst>0.17, θπ<0.49), and OL (Fst>0.19, θπ<0.48) (**Supplementary Table S11**)

Genes (10): SLC7A2, SLC46A3, SLIT2, SLC38A9, SLC34A2, SLC7A11, SLC9A9, SLC6A19, SLC35B4, SLC45A3
Column: ab-22-0432-Supplementary-Table-11.pdf-153-SLC34A2
Caption: selective regions identified for SG2 (Fst>0.13, θπ<0.57), ZK (Fst>0.17, θπ<0.49), and OL (Fst>0.19, θπ<0.48) (**Supplementary Table S11**)

Genes (9): RDX, RASAL2, RBL1, RBMS1, RBFOX3, RAPGEF6, RBFOX1, RELN, RASGRP1
Column: ab-22-0432-Supplementary-Table-11.pdf-153-RAPGEF6
Caption: selective regions identified for SG2 (Fst>0.13, θπ<0.57), ZK (Fst>0.17, θπ<0.49), and OL (Fst>0.19, θπ<0.48) (**Supplementary Table S11**)

Genes (11): SMG6, SLIT2, SNX29, SNUPN, SNX32, SMAD5, SNCA, SNX6, SMCHD1, SNX14, SNU13
Column: ab-22-0432-Supplementary-Table-11.pdf-154-SLIT2
Caption: selective regions identified for SG2 (Fst>0.13, θπ<0.57), ZK (Fst>0.17, θπ<0.49), and OL (Fst>0.19, θπ<0.48) (**Supplementary Table S11**)

Genes (12): RNF220, RNLS, RPN2, RIMS1, RPS6KA6, RIPPLY3, RNF13, RNF214, RMND1, REPS1, RPS6KA2, RNASEH2B
Column: ab-22-0432-Supplementary-Table-11.pdf-154-REPS1
Caption: selective regions identified for SG2 (Fst>0.13, θπ<0.57), ZK (Fst>0.17, θπ<0.49), and OL (Fst>0.19, θπ<0.48) (**Supplementary Table S11**)

Genes (11): SORCS2, STRA6, SNX6, SOX6, SPINK7, STRN3, SSBP2, SRSF6, SPATA7, STK38L, STK10
Column: ab-22-0432-Supplementary-Table-11.pdf-155-SNX6
Caption: selective regions identified for SG2 (Fst>0.13, θπ<0.57), ZK (Fst>0.17, θπ<0.49), and OL (Fst>0.19, θπ<0.48) (**Supplementary Table S11**)

Genes (10): RPS6KA6, SARM1, SATB1, RTN4RL2, SART1, RXFP2, RSBN1, SAMD4A, RTF1, SATB2
Column: ab-22-0432-Supplementary-Table-11.pdf-155-RPS6KA6
Caption: selective regions identified for SG2 (Fst>0.13, θπ<0.57), ZK (Fst>0.17, θπ<0.49), and OL (Fst>0.19, θπ<0.48) (**Supplementary Table S11**)

Genes (10): SYBU, SYNRG, SYNPR, STRN3, SUSD1, STXBP6, STXBP5L, SULF2, STX2, SVEP1
Column: ab-22-0432-Supplementary-Table-11.pdf-156-STRN3
Caption: selective regions identified for SG2 (Fst>0.13, θπ<0.57), ZK (Fst>0.17, θπ<0.49), and OL (Fst>0.19, θπ<0.48) (**Supplementary Table S11**)

Genes (8): SERPINB1, SETBP1, SDC3, SCAPER, SDK1, SDR16C5, SH3RF3, SERPINA7
Column: ab-22-0432-Supplementary-Table-11.pdf-156-SCAF4_SOD1
Caption: selective regions identified for SG2 (Fst>0.13, θπ<0.57), ZK (Fst>0.17, θπ<0.49), and OL (Fst>0.19, θπ<0.48) (**Supplementary Table S11**)

Genes (11): TASOR, TBC1D5, TAF4, SYNRG, TAX1BP1, TCOF1, TCF7L1, TENM3, TBX15, SYT1, TARS1
Column: ab-22-0432-Supplementary-Table-11.pdf-157-SYNRG
Caption: selective regions identified for SG2 (Fst>0.13, θπ<0.57), ZK (Fst>0.17, θπ<0.49), and OL (Fst>0.19, θπ<0.48) (**Supplementary Table S11**)

Genes (8): SHOC2, SHPRH, SLC17A6, SKAP2, SHC4, SLC24A3, SHISAL1, SI
Column: ab-22-0432-Supplementary-Table-11.pdf-157-SHC4
Caption: selective regions identified for SG2 (Fst>0.13, θπ<0.57), ZK (Fst>0.17, θπ<0.49), and OL (Fst>0.19, θπ<0.48) (**Supplementary Table S11**)

Genes (8): TIPRL, TIAM1, TESPA1, TEX11, TENM3, TLE6, TMEM108, TFAP2C
Column: ab-22-0432-Supplementary-Table-11.pdf-158-TENM3
Caption: selective regions identified for SG2 (Fst>0.13, θπ<0.57), ZK (Fst>0.17, θπ<0.49), and OL (Fst>0.19, θπ<0.48) (**Supplementary Table S11**)

Genes (12): SLC9C1, SLC25A17, SLC25A21, SLC7A1, SLC43A1, SLC4A7, SLC2A12, SLC9A6, SLC9A8, SLC30A8, SLC7A11, SLC35A3
Column: ab-22-0432-Supplementary-Table-11.pdf-158-SLC24A3
Caption: selective regions identified for SG2 (Fst>0.13, θπ<0.57), ZK (Fst>0.17, θπ<0.49), and OL (Fst>0.19, θπ<0.48) (**Supplementary Table S11**)

Genes (10): TNFSF8, TIPE3, SLC35D4, TMEM14A, TMSB4X, TMEM184B, TMEM266, TMEM178B, TMEM184C, TNFAIP8
Column: ab-22-0432-Supplementary-Table-11.pdf-159-TMEM14A
Caption: selective regions identified for SG2 (Fst>0.13, θπ<0.57), ZK (Fst>0.17, θπ<0.49), and OL (Fst>0.19, θπ<0.48) (**Supplementary Table S11**)

Genes (10): SMARCC1, SMOX, SMOC2, SORBS1, SNX19, SNAP25, SORCS2, SNX29, SNX12, SOD1
Column: ab-22-0432-Supplementary-Table-11.pdf-159-SLC9C1
Caption: selective regions identified for SG2 (Fst>0.13, θπ<0.57), ZK (Fst>0.17, θπ<0.49), and OL (Fst>0.19, θπ<0.48) (**Supplementary Table S11**)

Genes (13): TPK1, TRAF6, TRPC7, TRAPPC10, TRPC5, TSPAN13, TRIP11, TOGARAM1, TRIM33, TTC13, TSPAN7, TNS1, TP53BP2
Column: ab-22-0432-Supplementary-Table-11.pdf-160-TNIK
Caption: selective regions identified for SG2 (Fst>0.13, θπ<0.57), ZK (Fst>0.17, θπ<0.49), and OL (Fst>0.19, θπ<0.48) (**Supplementary Table S11**)

Genes (6): SPEF2, SPATS2L, SORCS3, SOX6, SOS2, SP5
Column: ab-22-0432-Supplementary-Table-11.pdf-160-SORCS3
Caption: selective regions identified for SG2 (Fst>0.13, θπ<0.57), ZK (Fst>0.17, θπ<0.49), and OL (Fst>0.19, θπ<0.48) (**Supplementary Table S11**)

Genes (12): TTLL7, TTLL5, UNC79, ULK4, UBE2V1, TXLNB, UCK2, UNC13B, TYR, USP24, UBR2, TTC13
Column: ab-22-0432-Supplementary-Table-11.pdf-161-TTC13
Caption: selective regions identified for SG2 (Fst>0.13, θπ<0.57), ZK (Fst>0.17, θπ<0.49), and OL (Fst>0.19, θπ<0.48) (**Supplementary Table S11**)

Genes (8): SREK1, SPIDR, SRPX, SPEF2, SS18, SSBP3, SPESP1, SPICE1
Column: ab-22-0432-Supplementary-Table-11.pdf-161-SPEF2
Caption: selective regions identified for SG2 (Fst>0.13, θπ<0.57), ZK (Fst>0.17, θπ<0.49), and OL (Fst>0.19, θπ<0.48) (**Supplementary Table S11**)

Genes (8): USP9X, USP25, VWA8, UVRAG, VWA2, USP24, VEPH1, VPS13D
Column: ab-22-0432-Supplementary-Table-11.pdf-162-USP24
Caption: selective regions identified for SG2 (Fst>0.13, θπ<0.57), ZK (Fst>0.17, θπ<0.49), and OL (Fst>0.19, θπ<0.48) (**Supplementary Table S11**)

Genes (13): TBC1D4, TAGLN3, TBC1D16, SUPT20H, SYPL1, STK24, SVIL, SWT1, ST6GALNAC3, TAS2R39, TARS1, TBC1D22A, SYNE1
Column: ab-22-0432-Supplementary-Table-11.pdf-162-ST3GAL6
Caption: selective regions identified for SG2 (Fst>0.13, θπ<0.57), ZK (Fst>0.17, θπ<0.49), and OL (Fst>0.19, θπ<0.48) (**Supplementary Table S11**)

Genes (9): WIPF3, XRCC2, VWA8, XK, WDR25, WDR27, WDFY4, WHAMM, VWF
Column: ab-22-0432-Supplementary-Table-11.pdf-163-VWA8
Caption: selective regions identified for SG2 (Fst>0.13, θπ<0.57), ZK (Fst>0.17, θπ<0.49), and OL (Fst>0.19, θπ<0.48) (**Supplementary Table S11**)

Genes (8): TEAD1, TCEAL9, TCEAL7, TCF4, TCEA3, TBCCD1, TECRL, TCF12
Column: ab-22-0432-Supplementary-Table-11.pdf-163-TBC1D4
Caption: selective regions identified for SG2 (Fst>0.13, θπ<0.57), ZK (Fst>0.17, θπ<0.49), and OL (Fst>0.19, θπ<0.48) (**Supplementary Table S11**)

Genes (10): ZHX3, ZAR1L, YME1L1, ZDHHC14, ZFAND1, ZBTB20, ZDHHC22, ZFHX3, ZC3H12C, YWHAE
Column: ab-22-0432-Supplementary-Table-11.pdf-164-XRCC2
Caption: selective regions identified for SG2 (Fst>0.13, θπ<0.57), ZK (Fst>0.17, θπ<0.49), and OL (Fst>0.19, θπ<0.48) (**Supplementary Table S11**)

Genes (9): TGM5, TGM2, TMEFF2, TEX14, TENM1, TFEC, TGFA, TG, TEX26
Column: ab-22-0432-Supplementary-Table-11.pdf-164-TENM1
Caption: selective regions identified for SG2 (Fst>0.13, θπ<0.57), ZK (Fst>0.17, θπ<0.49), and OL (Fst>0.19, θπ<0.48) (**Supplementary Table S11**)

Genes (13): ZNF507, ZNF536, ZNHIT6, ZNRF4, ZNF774, ZIC3, ZNF346, ZNFX1, ZNF391, ZNF846, ZNF300, ZNF25, ZNF697
Column: ab-22-0432-Supplementary-Table-11.pdf-165-ZHX3
Caption: selective regions identified for SG2 (Fst>0.13, θπ<0.57), ZK (Fst>0.17, θπ<0.49), and OL (Fst>0.19, θπ<0.48) (**Supplementary Table S11**)

Genes (8): TMEM181, TMEM42, TMEM215, TMTC2, TMEM59L, TMEM132B, TMEM178B, TMEM242
Column: ab-22-0432-Supplementary-Table-11.pdf-165-TMEFF2
Caption: selective regions identified for SG2 (Fst>0.13, θπ<0.57), ZK (Fst>0.17, θπ<0.49), and OL (Fst>0.19, θπ<0.48) (**Supplementary Table S11**)

Genes (12): TRH, TNRC6A, TNNT3, TRAK1, TOX, TOM1L2, TNP1, TNFSF18, TOPBP1, TPK1, TRIM27, TMTC2
Column: ab-22-0432-Supplementary-Table-11.pdf-166-TMTC2
Caption: selective regions identified for SG2 (Fst>0.13, θπ<0.57), ZK (Fst>0.17, θπ<0.49), and OL (Fst>0.19, θπ<0.48) (**Supplementary Table S11**)

Genes (12): TRIM56, UCP3, UMODL1, TSPAN7, TRIM72, ULK4, TTC3, UBE2J1, TRIQK, TTC8, TRIM60, UBR1
Column: ab-22-0432-Supplementary-Table-11.pdf-167-TRIM27
Caption: selective regions identified for SG2 (Fst>0.13, θπ<0.57), ZK (Fst>0.17, θπ<0.49), and OL (Fst>0.19, θπ<0.48) (**Supplementary Table S11**)

Genes (14): USP27X, USP53, WHAMM, UMODL1, WASL, VPS13B, VWA5B1, WNT7B, WNK1, UNC79, VIT, VWA8, WDR27, WDFY4
Column: ab-22-0432-Supplementary-Table-11.pdf-168-UMODL1
Caption: selective regions identified for SG2 (Fst>0.13, θπ<0.57), ZK (Fst>0.17, θπ<0.49), and OL (Fst>0.19, θπ<0.48) (**Supplementary Table S11**)

Genes (10): ZC3HAV1, ZC3HC1, WWTR1, ZDHHC2, ZFAT, YLPM1, YIPF4, ZBTB21, ZDHHC3, XPNPEP3
Column: ab-22-0432-Supplementary-Table-11.pdf-169-WNT7B
Caption: selective regions identified for SG2 (Fst>0.13, θπ<0.57), ZK (Fst>0.17, θπ<0.49), and OL (Fst>0.19, θπ<0.48) (**Supplementary Table S11**)

Genes (8): ZNF212, ZMIZ1, ZFAT, ZNF280D, ZFYVE28, ZNF148, ZFYVE9, ZFHX4
Column: ab-22-0432-Supplementary-Table-11.pdf-170-ZFAT
Caption: selective regions identified for SG2 (Fst>0.13, θπ<0.57), ZK (Fst>0.17, θπ<0.49), and OL (Fst>0.19, θπ<0.48) (**Supplementary Table S11**)

Genes (5): ZNF496, ZNF644, ZNF292, ZNF804A, ZNF385D
Column: ab-22-0432-Supplementary-Table-11.pdf-171-ZNF280D
Caption: selective regions identified for SG2 (Fst>0.13, θπ<0.57), ZK (Fst>0.17, θπ<0.49), and OL (Fst>0.19, θπ<0.48) (**Supplementary Table S11**)

Genes (16): ALKBH8, ADGRB3, ADAMTSL1, AKAP6, AGO3, ADGRA3, ADAMTS9, ACSS3, ACTR3, ACP3, AGBL1, ADGRV1, ADCY8, AKAP13, ADCY2, AK4
Column: ab-22-0432-Supplementary-Table-9.pdf-1-ACP3
Caption: for BD (Fst>0.24, θπ<0.35), ZK (Fst>0.15, θπ<0.50), GY (Fst>0.14, θπ<0.54), and OL (Fst>0.16, θπ<0.49) (**Supplementary Table S9**)

Genes (13): ANXA1, ARFIP1, ARHGAP21, ALMS1, ANAPC13, APBA1, ARHGEF11, ANO4, ARHGAP35, ARHGAP20, APBB2, ANGPT4, AMOTL1
Column: ab-22-0432-Supplementary-Table-9.pdf-2-ALKBH8
Caption: for BD (Fst>0.24, θπ<0.35), ZK (Fst>0.15, θπ<0.50), GY (Fst>0.14, θπ<0.54), and OL (Fst>0.16, θπ<0.49) (**Supplementary Table S9**)

Genes (16): BOC, B3GAT2, BABAM2, BCAS3, BCL11B, BICD2, BICRA, BIRC6, AUTS2, BEND2, BMX, AWAT1, BBS9, BFSP1, BIN1, BCAN
Column: ab-22-0432-Supplementary-Table-9.pdf-4-ATXN7L3_UBTF
Caption: for BD (Fst>0.24, θπ<0.35), ZK (Fst>0.15, θπ<0.50), GY (Fst>0.14, θπ<0.54), and OL (Fst>0.16, θπ<0.49) (**Supplementary Table S9**)

Genes (6): CCSER1, CDH23, CDKL5, CDADC1, CDH18, CCPG1
Column: ab-22-0432-Supplementary-Table-9.pdf-7-CCPG1
Caption: for BD (Fst>0.24, θπ<0.35), ZK (Fst>0.15, θπ<0.50), GY (Fst>0.14, θπ<0.54), and OL (Fst>0.16, θπ<0.49) (**Supplementary Table S9**)

Genes (13): EPHA5, ESRRB, EPB41, ERC2, EPC2, EPS8L3, EPHB1, EPHA6, EIF2AK3, EPN1, ENTPD7, ERBB4, ERGIC1
Column: ab-22-0432-Supplementary-Table-9.pdf-13-EI24
Caption: for BD (Fst>0.24, θπ<0.35), ZK (Fst>0.15, θπ<0.50), GY (Fst>0.14, θπ<0.54), and OL (Fst>0.16, θπ<0.49) (**Supplementary Table S9**)

Genes (8): FUT8, FOXP1, GALNT13, FTO, FREM3, FRMD4B, FRZB, GABRA6
Column: ab-22-0432-Supplementary-Table-9.pdf-16-FOXO1
Caption: for BD (Fst>0.24, θπ<0.35), ZK (Fst>0.15, θπ<0.50), GY (Fst>0.14, θπ<0.54), and OL (Fst>0.16, θπ<0.49) (**Supplementary Table S9**)

Genes (14): GRIA4, GPHN, GRM7, GPC6, GSTK1, GPR61, GRAMD2B, GLI3, GLP2R, GPRIN3, GPM6B, GSG1L, GRIA3, GRIK4
Column: ab-22-0432-Supplementary-Table-9.pdf-18-GK5_TFDP2
Caption: for BD (Fst>0.24, θπ<0.35), ZK (Fst>0.15, θπ<0.50), GY (Fst>0.14, θπ<0.54), and OL (Fst>0.16, θπ<0.49) (**Supplementary Table S9**)

Genes (15): KCNH5, KIF18B, KCNMB2, KCTD8, KAZN, KIAA1671, KCNJ6, KDM6A, KCNN3, KCNC2, KCNIP4, KCNJ3, KCNK9, KBTBD8, KIAA1958
Column: ab-22-0432-Supplementary-Table-9.pdf-22-KAZN
Caption: for BD (Fst>0.24, θπ<0.35), ZK (Fst>0.15, θπ<0.50), GY (Fst>0.14, θπ<0.54), and OL (Fst>0.16, θπ<0.49) (**Supplementary Table S9**)

Genes (16): MEGF10, MAP3K2, LRP8, MAPK10, ME1, LYPD6, MASP1, MAGI1, LYRM1, MAPK4, MCU, MAGED1, MEDAG, LTN1, MAP3K5, LUZP2
Column: ab-22-0432-Supplementary-Table-9.pdf-30-LRIG1_SLC25A26
Caption: for BD (Fst>0.24, θπ<0.35), ZK (Fst>0.15, θπ<0.50), GY (Fst>0.14, θπ<0.54), and OL (Fst>0.16, θπ<0.49) (**Supplementary Table S9**)

Genes (15): MRAS, MSI2, MTMR12, MLNR, MTMR3, MMGT1, MIPOL1, MITF, MTX2, MINDY4B, MORC1, MFN1, MPHOSPH8, MTOR, MFAP5
Column: ab-22-0432-Supplementary-Table-9.pdf-31-MEGF10
Caption: for BD (Fst>0.24, θπ<0.35), ZK (Fst>0.15, θπ<0.50), GY (Fst>0.14, θπ<0.54), and OL (Fst>0.16, θπ<0.49) (**Supplementary Table S9**)

Genes (10): NCAM2, NBAS, NCOA2, NARS2, NCOA5, NCKAP5, NEGR1, NDST3, NDUFAF5, NCAPG2
Column: ab-22-0432-Supplementary-Table-9.pdf-33-NARS2
Caption: for BD (Fst>0.24, θπ<0.35), ZK (Fst>0.15, θπ<0.50), GY (Fst>0.14, θπ<0.54), and OL (Fst>0.16, θπ<0.49) (**Supplementary Table S9**)

Genes (16): NRG2, OCIAD1, P4HA2, OLFML1, PABPC1, NTNG1, OSBPL3, NTN1, NRK, ASAP2, ORC2, NRXN1, OMA1, OBSCN, NXPH2, OFD1
Column: ab-22-0432-Supplementary-Table-9.pdf-35-NQO2
Caption: for BD (Fst>0.24, θπ<0.35), ZK (Fst>0.15, θπ<0.50), GY (Fst>0.14, θπ<0.54), and OL (Fst>0.16, θπ<0.49) (**Supplementary Table S9**)

Genes (11): PARVA, PCDH15, PCOLCE2, PCNX1, PBX1, PARP8, PALS1, PDCD1LG2, PAXIP1, PARG, PAPPA
Column: ab-22-0432-Supplementary-Table-9.pdf-36-PALS1
Caption: for BD (Fst>0.24, θπ<0.35), ZK (Fst>0.15, θπ<0.50), GY (Fst>0.14, θπ<0.54), and OL (Fst>0.16, θπ<0.49) (**Supplementary Table S9**)

Genes (17): PITX1, PGBD5, PEBP4, PITPNB, PGR, PDZRN3, PHF19, PDZRN4, PDE4D, PEX5L, PGK2, PHKB, PDCD4, PHEX, PDE4B, PDK3, PDZD2
Column: ab-22-0432-Supplementary-Table-9.pdf-37-PDCD1LG2
Caption: for BD (Fst>0.24, θπ<0.35), ZK (Fst>0.15, θπ<0.50), GY (Fst>0.14, θπ<0.54), and OL (Fst>0.16, θπ<0.49) (**Supplementary Table S9**)

Genes (14): PTPN4, PTPRG, PRR12, PRR5L, PRCC, PREX1, PSMA6, PSD2, PRORP, PSD4, PSMB7, PRKCE, PROC, PRUNE2
Column: ab-22-0432-Supplementary-Table-9.pdf-39-PRCC
Caption: for BD (Fst>0.24, θπ<0.35), ZK (Fst>0.15, θπ<0.50), GY (Fst>0.14, θπ<0.54), and OL (Fst>0.16, θπ<0.49) (**Supplementary Table S9**)

Genes (12): RALGPS1, PTTG1IP2, RAP2C, RAD50, RARRES1, RAB11FIP2, PTPRG, RAB6B, PTPRT, PYGO1, RABGAP1, RAB7A
Column: ab-22-0432-Supplementary-Table-9.pdf-40-PTPRG
Caption: for BD (Fst>0.24, θπ<0.35), ZK (Fst>0.15, θπ<0.50), GY (Fst>0.14, θπ<0.54), and OL (Fst>0.16, θπ<0.49) (**Supplementary Table S9**)

Genes (11): RASA2, RASEF, RBM41, RBMS3, RFX4, RBSN, RERG, RBFOX3, RBP1, RBP2, RBFOX1
Column: ab-22-0432-Supplementary-Table-9.pdf-41-RASA2
Caption: for BD (Fst>0.24, θπ<0.35), ZK (Fst>0.15, θπ<0.50), GY (Fst>0.14, θπ<0.54), and OL (Fst>0.16, θπ<0.49) (**Supplementary Table S9**)

Genes (6): RLF, RNF17, RLIM, RNF150, RIPK1, RNF111
Column: ab-22-0432-Supplementary-Table-9.pdf-42-RFX4_RIC8B
Caption: for BD (Fst>0.24, θπ<0.35), ZK (Fst>0.15, θπ<0.50), GY (Fst>0.14, θπ<0.54), and OL (Fst>0.16, θπ<0.49) (**Supplementary Table S9**)

Genes (13): SCAF8, RRAS2, SCLT1, RUVBL1, SAMD4A, ROPN1, ROBO1, RSF1, ROR2, RPA2, SAP130, RPS6KC1, RNGTT
Column: ab-22-0432-Supplementary-Table-9.pdf-43-RNGTT
Caption: for BD (Fst>0.24, θπ<0.35), ZK (Fst>0.15, θπ<0.50), GY (Fst>0.14, θπ<0.54), and OL (Fst>0.16, θπ<0.49) (**Supplementary Table S9**)

Genes (13): SCLY, SCN5A, SCUBE2, SFRP2, SH3GL3, SCTR, SENP6, SEMA6D, SI, SELENOT, SCML2, SCML4, SHANK3
Column: ab-22-0432-Supplementary-Table-9.pdf-44-SCLT1
Caption: for BD (Fst>0.24, θπ<0.35), ZK (Fst>0.15, θπ<0.50), GY (Fst>0.14, θπ<0.54), and OL (Fst>0.16, θπ<0.49) (**Supplementary Table S9**)

Genes (13): SIL1, SLC25A28, SLC35G2, SLC4A10, SLC22A4, SLC28A2, SLC25A36, SKAP2, SIPA1L1, SLC24A4, SLC30A5, SLC12A1, SLC2A11
Column: ab-22-0432-Supplementary-Table-9.pdf-45-SIL1
Caption: for BD (Fst>0.24, θπ<0.35), ZK (Fst>0.15, θπ<0.50), GY (Fst>0.14, θπ<0.54), and OL (Fst>0.16, θπ<0.49) (**Supplementary Table S9**)

Genes (16): SPON1, SND1, SLC4A7, STARD8, STX11, SMOC1, SLC6A15, SMAD5, SPECC1, SNX24, SLIT2, SOST, SNX29, SMIM32, SORCS1, SLC9A9
Column: ab-22-0432-Supplementary-Table-9.pdf-46-SLC4A10
Caption: for BD (Fst>0.24, θπ<0.35), ZK (Fst>0.15, θπ<0.50), GY (Fst>0.14, θπ<0.54), and OL (Fst>0.16, θπ<0.49) (**Supplementary Table S9**)

Genes (6): SV2C, STXBP4, SVIL, SVOPL, SUGCT, SYCE1
Column: ab-22-0432-Supplementary-Table-9.pdf-47-STXBP4
Caption: for BD (Fst>0.24, θπ<0.35), ZK (Fst>0.15, θπ<0.50), GY (Fst>0.14, θπ<0.54), and OL (Fst>0.16, θπ<0.49) (**Supplementary Table S9**)

Genes (7): TASP1, SYTL3, SYPL1, SYNPR, TASL, SYN3, TARS1
Column: ab-22-0432-Supplementary-Table-9.pdf-48-SYCE1
Caption: for BD (Fst>0.24, θπ<0.35), ZK (Fst>0.15, θπ<0.50), GY (Fst>0.14, θπ<0.54), and OL (Fst>0.16, θπ<0.49) (**Supplementary Table S9**)

Genes (14): SPMIP10, TDRD7, TGFBRAP1, TBC1D12, TERF1, TBL1XR1, TFPI, TCF4, TEX26, TEX14, TBX3, TESK2, TENM4, TF
Column: ab-22-0432-Supplementary-Table-9.pdf-49-TASP1
Caption: for BD (Fst>0.24, θπ<0.35), ZK (Fst>0.15, θπ<0.50), GY (Fst>0.14, θπ<0.54), and OL (Fst>0.16, θπ<0.49) (**Supplementary Table S9**)

Genes (13): TMEM108, TGFBRAP1, THBS2, TMEM131, TIAM1, TIAM2, TLX1, TMEM181, TJP2, TMEM154, TMC1, TMEM63C, TLN2
Column: ab-22-0432-Supplementary-Table-9.pdf-50-TGFBRAP1
Caption: for BD (Fst>0.24, θπ<0.35), ZK (Fst>0.15, θπ<0.50), GY (Fst>0.14, θπ<0.54), and OL (Fst>0.16, θπ<0.49) (**Supplementary Table S9**)

Genes (12): TRABD2B, TOR1AIP1, TPRG1, TP63, TPR, TMEM92, TNPO3, TNIK, TOPBP1, TRARG1, TPM1, TRAPPC10
Column: ab-22-0432-Supplementary-Table-9.pdf-51-TMEM63C
Caption: for BD (Fst>0.24, θπ<0.35), ZK (Fst>0.15, θπ<0.50), GY (Fst>0.14, θπ<0.54), and OL (Fst>0.16, θπ<0.49) (**Supplementary Table S9**)

Genes (11): TXNDC8, UBASH3B, TSNARE1, TTLL8, TULP4, TTC7A, TTLL5, TTC13, UBE2E2, UBE3C, TRPM3
Column: ab-22-0432-Supplementary-Table-9.pdf-52-TRIM67
Caption: for BD (Fst>0.24, θπ<0.35), ZK (Fst>0.15, θπ<0.50), GY (Fst>0.14, θπ<0.54), and OL (Fst>0.16, θπ<0.49) (**Supplementary Table S9**)

Paper: PMC10330983 (part 2 of 6)
